Gene lists read by software from the paper's tables and supplementary files (Rummagene). Names were converted to human gene symbols, whatever the organism studied; row order is not kept.

Genes (11): ADCY6 ALPK3 CSRP3 FBXO32 FXYD1 JUN LMNA MYOZ2 PDE4B POPDC2 TBX3
Column: 41536_2025_389_MOESM1_ESM.pdf-29-Gene_IF

Genes (7): CACNA1A CACNA1B CACNA1C CACNA1D CACNA1G CACNA1H RRAD
Column: 41536_2025_389_MOESM1_ESM.pdf-30-Gene_ID

Genes (9): CACNA2D2 CACNB1 CACNB2 CACNB3 CACNB4 CACNG4 CACNG6 CACNG7 CACNG8
Column: 41536_2025_389_MOESM1_ESM.pdf-31-ENSG00000153956; 41536_2025_389_MOESM1_ESM.pdf-31-CACNA2D1

Genes (619): A4GALT ABAT ABCA7 ABCA8 ABRA ABTB2 ACOX3 ACSF2 ACTA1 ACTC1 ACTN2 ACTN4 ACVR1B ADAM19 ADAMTSL5 ADARB1 ADCY6 ADGRB2 ADGRL2 ADIPOR2 ADPRHL1 AFP AIF1L AJUBA AKAP13 AKAP6 ALDH6A1 ALDOC ALPK3 ALS2 ALYREF AMD1 ANGPTL2 ANKRD1 ANKRD36 ANKRD63 ANLN ANXA3 APELA ARHGAP29 ARHGAP31 ARHGAP42 ARHGEF25 ARID5A ARPC1A ARRDC4 ARVCF ASAH1 ASB2 ASIC3 ASPN ATF3 ATM ATP1B1 ATP2B4 ATP5MK ATP5PF ATP6V1E1 ATP8A1 AZIN1 BACH2 BAHCC1 BAIAP2L1 BAK1 BBX BMF BMP2 BRCA1 BTN3A1 BZW2 C1QL1 C1orf198 C4A C8orf88 CACNA1D CACNA1G CACNB2 CAMKK1 CAMTA1 CANX CAP2 CAPZA2 CAPZB CARF CASQ1 CASQ2 CASTOR2 CASZ1 CAV1 CAV2 CAVIN1 CAVIN3 CAVIN4 CCDC107 CCDC141 CCDC180 CCDC77 CCDC85A CD151 CDC42EP3 CDH2 CDH8 CELSR3 CES2 CFAP44 CFL1 CFL2 CHST6 CLDN6 CLDN9 CMBL CNN1 CNN3 CNNM4 CNOT11 CNTN5 COBLL1 COL14A1 COL21A1 COLQ COPG1 COQ8B CORO6 COX19 COX5B COX6A2 COX7B CPNE5 CPT1A CPVL CREB5 CRLF3 CRYAB CSPG5 CSRNP3 CSRP1 CSRP3 CTSV CUL4B CXXC4 CYB5R1 CYP27A1 CYP2J2 CYP4V2 CYSTM1 DACH1 DAPK3 DBT DCLRE1C DDAH1 DDAH2 DDB2 DDIT4 DENND4A DENND5A DERL3 DGKI DIAPH3 DLGAP4 DMD DMXL2 DNAJA4 DNAJB5 DNMBP DOCK9 DPYSL4 DSEL DSTN DUSP1 DUSP3 DUSP5 DUSP8 DYNLL1 DYSF EEF1A2 EFEMP1 EIF2AK3 EIF5B EMD ENTPD6 EPHA4 EPOR EPPK1 FABP3 FAXDC2 FBLIM1 FBXL22 FBXL4 FBXO32 FERMT2 FGD4 FGF12 FGF18 FHL1 FHL2 FHL3 FILIP1 FILIP1L FITM1 FLNA FLNB FLNC FOXQ1 FREM1 FSD2 FSTL3 FXYD1 GAS2 GBA2 GBE1 GDF6 GDI1 GEM GGA2 GJA5 GLUL GNAL GNG12 GNG5 GOLIM4 GPAA1 GPAM GPRC5B GPRIN3 GREP1 GYS1 H2AC6 HACD1 HBEGF HDAC5 HDAC9 HECW2 HEPH HEY2 HMGCS1 HOMER1 HOOK2 HOPX HSDL1 HSPA1A HSPB1 HSPB2 HSPB3 HSPB7 ICAM4 IDH3A IER5 IGFBP5 IGSF9B IL17RD IL31RA ILK INPP4B INPP5A INSR ITGA7 ITGA9 ITGB1BP2 JAK2 JPH2 JUN JUND KCNC4 KCND3 KCNH2 KCNJ4 KCNK3 KCNMB1 KCNQ3 KCNS2 KCP KIFAP3 KLHL13 KRABD3 KRT8 KRT80 KY LAMA5 LAPTM4B LGALS3 LGI2 LIFR LIMS2 LIN9 LIX1 LMNA LMO7 LMOD1 LMOD2 LNX2 LPP LRBA LRRC8A LRRFIP1 LSMEM2 LTBP1 LZTS3 MAFK MAN1C1 MAP2 MAP2K6 MAP4 MAPK1 MARF1 MASP1 MAT2A MBD5 MCAM MCC MCF2L MDH1 ME1 METAP1 METRNL MFGE8 MFN2 MGAT3 MGAT4C MGST3 MIXL1 MLIP MLLT11 MMP9 MPC1 MRAS MSRB3 MTCH1 MUC20 MXRA7 MYADM MYH11 MYH7 MYL12A MYL2 MYL3 MYL4 MYL6 MYL7 MYL9 MYO18B MYO1C MYOM1 MYOZ2 NACC2 NDRG4 NDST4 NECTIN1 NES NEXN NIBAN1 NMRK2 NPAS2 NPPA NPPB NR4A1 NRAP NRP2 NT5C2 NUAK1 NUTF2 NXN OPRL1 ORMDL3 OST4 P2RY1 P3H2 PALLD PALM2AKAP2 PALMD PAM PANX2 PAPPA PAXBP1 PCBP4 PCGF5 PDCL3 PDE10A PDE1C PDE4B PDE4D PDLIM1 PDLIM3 PDLIM5 PDLIM7 PEA15 PEDS1 PEG10 PFDN1 PFKP PHLDB2 PICALM PIEZO1 PITPNM1 PLCB2 PLCXD1 PLEKHA4 PLEKHO1 PLN PLXNA1 PNCK PODN POMGNT1 POPDC1 POPDC2 PPARGC1A PPP1R12B PPP1R12C PPP1R13L PPP1R14C PPP1R15A PPP2CB PPP2R3A PRDM16 PRKAA2 PRKAR1A PRKCH PROB1 PRODH PRR36 PRSS35 PRXL2A PTGER3 PTGES3L PTPN11 PTPN21 PTTG1IP PYGB RAB9B RAI14 RALGPS2 RALY RAMP1 RASL10B RASSF4 RCAN1 RCAN2 RCOR2 RCSD1 RELL1 RGS3 RHBDF1 RHEB RHOC RIC8B RICTOR RNF115 RNF144A RNF216 RNF43 ROR1 RPE65 RRAD RRAS RSU1 RTL8C RUNX1T1 RUVBL2 SAMD4A SBDS SCG2 SCHIP1 SCN1A SCN8A SDK2 SEC31B SEMA3G SEMA4B SEMA6A SEMA6C SERF2 SESN3 SFRP5 SGMS1 SH3BGR SH3D19 SH3TC2 SLC12A4 SLC12A6 SLC16A1 SLC16A12 SLC1A2 SLC20A2 SLC22A17 SLC24A3 SLC25A13 SLC25A35 SLC25A4 SLC39A13 SLC4A5 SLC6A8 SLC7A1 SLC8A1 SLF2 SLMAP SMAD3 SMG5 SMPX SMTN SMTNL2 SMYD1 SMYD2 SNCAIP SNRPN SNX14 SNX25 SORBS2 SORBS3 SORCS1 SORD SP6 SPATA13 SPON1 SPON2 SPRYD3 SRF SRGAP3 SRSF2 SRSF3 SRSF7 SSPN SSR4 ST6GALNAC4 ST6GALNAC5 STARD4 STAT4 STAU1 STBD1 STING1 STK38 STK38L STRN SULT1C4 SUN1 SUSD4 SUSD5 SVIL SYNE1 SYNE2 SYNM SYNPO2L SYTL5 SZRD1 TAB2 TAF10 TBX3 TCAP TCEANC2 TEAD3 TET1 TFAP4 TFDP2 TFEB TGFB1I1 TGFBR2 TGFBR3 TLN1 TLNRD1 TMC6 TMEM120B TMEM163 TMEM178A TMEM184B TMEM258 TMEM35A TMEM47 TMEM50B TMEM71 TMT1A TMTC1 TNFRSF12A TNNC1 TNNI3 TNNI3K TP53INP1 TP53INP2 TPM1 TPM2 TRAK1 TRAPPC10 TRH TRIB1 TRIM47 TRIM55 TRIP6 TSC22D1 TSHZ2 TSPAN2 TUBA1A TUBB2A TUBB4B TUBB6 TYRO3 UBE2H UBR1 UGP2 UNC45B UPF2 VASP VCAM1 VCL VDAC1 VIPR2 VMP1 WDR1 WFS1 WNT5A XIRP1 XIRP2 XKRX YWHAH YWHAQ ZBTB44 ZFPM1 ZMYND8 ZNF106 ZNF197 ZNF483 ZNRD2 ZYX
Column: 41536_2025_389_MOESM2_ESM.xlsx-Significant_DEGs_FDR_0_05-gene_id

Genes (620): A4GALT ABAT ABCA7 ABCA8 ABRA ABTB2 ACOX3 ACSF2 ACTA1 ACTC1 ACTN2 ACTN4 ACVR1B ADAM19 ADAMTSL5 ADARB1 ADCY6 ADGRB2 ADGRL2 ADIPOR2 ADPRHL1 AFP AIF1L AJUBA AKAP13 AKAP6 ALDH6A1 ALDOC ALPK3 ALS2 ALYREF AMD1 ANGPTL2 ANKRD1 ANKRD36 ANKRD63 ANLN ANXA3 APELA ARHGAP29 ARHGAP31 ARHGAP42 ARHGEF25 ARID5A ARPC1A ARRDC4 ARVCF ASAH1 ASB2 ASIC3 ASPN ATF3 ATM ATP1B1 ATP2B4 ATP5MK ATP5PF ATP6V1E1 ATP8A1 AZIN1 BACH2 BAHCC1 BAIAP2L1 BAK1 BBX BMF BMP2 BORCS8-MEF2B BRCA1 BTN3A1 BZW2 C1QL1 C1orf198 C4A C8orf88 CACNA1D CACNA1G CACNB2 CAMKK1 CAMTA1 CANX CAP2 CAPZA2 CAPZB CARF CASQ1 CASQ2 CASTOR2 CASZ1 CAV1 CAV2 CAVIN1 CAVIN3 CAVIN4 CCDC107 CCDC141 CCDC180 CCDC77 CCDC85A CD151 CDC42EP3 CDH2 CDH8 CELSR3 CES2 CFAP44 CFL1 CFL2 CHST6 CLDN6 CLDN9 CMBL CNN1 CNN3 CNNM4 CNOT11 CNTN5 COBLL1 COL14A1 COL21A1 COLQ COPG1 COQ8B CORO6 COX19 COX5B COX6A2 COX7B CPNE5 CPT1A CPVL CREB5 CRLF3 CRYAB CSPG5 CSRNP3 CSRP1 CSRP3 CTSV CUL4B CXXC4 CYB5R1 CYP27A1 CYP2J2 CYP4V2 CYSTM1 DACH1 DAPK3 DBT DCLRE1C DDAH1 DDAH2 DDB2 DDIT4 DENND4A DENND5A DERL3 DGKI DIAPH3 DLGAP4 DMD DMXL2 DNAJA4 DNAJB5 DNMBP DOCK9 DPYSL4 DSEL DSTN DUSP1 DUSP3 DUSP5 DUSP8 DYNLL1 DYSF EEF1A2 EFEMP1 EIF2AK3 EIF5B EMD ENTPD6 EPHA4 EPOR EPPK1 FABP3 FAXDC2 FBLIM1 FBXL22 FBXL4 FBXO32 FERMT2 FGD4 FGF12 FGF18 FHL1 FHL2 FHL3 FILIP1 FILIP1L FITM1 FLNA FLNB FLNC FOXQ1 FREM1 FSD2 FSTL3 FXYD1 GAS2 GBA2 GBE1 GDF6 GDI1 GEM GGA2 GJA5 GLUL GNAL GNG12 GNG5 GOLIM4 GPAA1 GPAM GPRC5B GPRIN3 GYS1 H2AC6 HACD1 HBEGF HDAC5 HDAC9 HECW2 HEPH HEY2 HMGCS1 HOMER1 HOOK2 HOPX HSDL1 HSPA1A HSPB1 HSPB2 HSPB3 HSPB7 ICAM4 IDH3A IER5 IGFBP5 IGSF9B IL17RD IL31RA ILK INPP4B INPP5A INSR ITGA7 ITGA9 ITGB1BP2 JAK2 JPH2 JUN JUND KCNC4 KCND3 KCNH2 KCNJ4 KCNK3 KCNMB1 KCNQ3 KCNS2 KCP KIFAP3 KLHL13 KLHL23 KRABD3 KRT8 KRT80 KY LAMA5 LAPTM4B LGALS3 LGI2 LIFR LIMS2 LIN9 LIX1 LMNA LMO7 LMOD1 LMOD2 LNX2 LPP LRBA LRRC8A LRRFIP1 LSMEM2 LTBP1 LZTS3 MAFK MAN1C1 MAP2 MAP2K6 MAP4 MAPK1 MARF1 MASP1 MAT2A MBD5 MCAM MCC MCF2L MDH1 ME1 METAP1 METRNL MFGE8 MFN2 MGAT3 MGAT4C MGST3 MIXL1 MLIP MLLT11 MMP9 MPC1 MRAS MSRB3 MTCH1 MUC20 MXRA7 MYADM MYH11 MYH7 MYL12A MYL2 MYL3 MYL4 MYL6 MYL7 MYL9 MYO18B MYO1C MYOM1 MYOZ2 NACC2 NDRG4 NDST4 NECTIN1 NES NEXN NIBAN1 NMRK2 NPAS2 NPPA NPPB NR4A1 NRAP NRP2 NT5C2 NUAK1 NUTF2 NXN OPRL1 ORMDL3 OST4 P2RY1 P3H2 PALLD PALM2AKAP2 PALMD PAM PANX2 PAPPA PAXBP1 PCBP4 PCGF5 PDCL3 PDE10A PDE1C PDE4B PDE4D PDLIM1 PDLIM3 PDLIM5 PDLIM7 PEA15 PEDS1 PEG10 PFDN1 PFKP PHLDB2 PICALM PIEZO1 PITPNM1 PLCB2 PLCXD1 PLEKHA4 PLEKHO1 PLN PLXNA1 PNCK PODN POMGNT1 POPDC1 POPDC2 PPARGC1A PPP1R12B PPP1R12C PPP1R13L PPP1R14C PPP1R15A PPP2CB PPP2R3A PRDM16 PRKAA2 PRKAR1A PRKCH PROB1 PRODH PRR36 PRSS35 PRXL2A PTGER3 PTGES3L PTPN11 PTPN21 PTTG1IP PYGB RAB9B RAI14 RALGPS2 RALY RAMP1 RASL10B RASSF4 RCAN1 RCAN2 RCOR2 RCSD1 RELL1 RGS3 RHBDF1 RHEB RHOC RIC8B RICTOR RNF115 RNF144A RNF216 RNF43 ROR1 RPE65 RRAD RRAS RSU1 RTL8C RUNX1T1 RUVBL2 SAMD4A SBDS SCG2 SCHIP1 SCN1A SCN8A SDK2 SEC31B SEMA3G SEMA4B SEMA6A SEMA6C SERF2 SESN3 SFRP5 SGMS1 SH3BGR SH3D19 SH3TC2 SLC12A4 SLC12A6 SLC16A1 SLC16A12 SLC1A2 SLC20A2 SLC22A17 SLC24A3 SLC25A13 SLC25A35 SLC25A4 SLC39A13 SLC4A5 SLC6A8 SLC7A1 SLC8A1 SLF2 SLMAP SMAD3 SMG5 SMPX SMTN SMTNL2 SMYD1 SMYD2 SNCAIP SNRPN SNX14 SNX25 SORBS2 SORBS3 SORCS1 SORD SP6 SPATA13 SPON1 SPON2 SPRYD3 SRF SRGAP3 SRSF2 SRSF3 SRSF7 SSPN SSR4 ST6GALNAC4 ST6GALNAC5 STARD4 STAT4 STAU1 STBD1 STING1 STK38 STK38L STRN SULT1C4 SUN1 SUSD4 SUSD5 SVIL SYNE1 SYNE2 SYNM SYNPO2L SYTL5 SZRD1 TAB2 TAF10 TBX3 TCAP TCEANC2 TEAD3 TET1 TFAP4 TFDP2 TFEB TGFB1I1 TGFBR2 TGFBR3 TLN1 TLNRD1 TMC6 TMEM120B TMEM163 TMEM178A TMEM184B TMEM258 TMEM35A TMEM47 TMEM50B TMEM71 TMT1A TMTC1 TNFRSF12A TNNC1 TNNI3 TNNI3K TP53INP1 TP53INP2 TPM1 TPM2 TRAK1 TRAPPC10 TRH TRIB1 TRIM47 TRIM55 TRIP6 TSC22D1 TSHZ2 TSPAN2 TUBA1A TUBB2A TUBB4B TUBB6 TYRO3 UBE2H UBR1 UGP2 UNC45B UPF2 VASP VCAM1 VCL VDAC1 VIPR2 VMP1 WDR1 WFS1 WNT5A XIRP1 XIRP2 XKRX YWHAH YWHAQ ZBTB44 ZFPM1 ZMYND8 ZNF106 ZNF197 ZNF483 ZNRD2 ZYX
Column: 41536_2025_389_MOESM2_ESM.xlsx-Significant_DEGs_FDR_0_05-gene_symbol

Paper: PMC11724930
